Paper: PMC6177424
Source: Rummagene, which extracts columns of genes from supplementary tables. Genes are given as human symbols even where the study used another organism, and not in the table's order.

Column: 41598_2018_33420_MOESM2_ESM.xls-Supplementary_Table_S4-Unnamed_3
Caption: (Fig. 1), our method identified 40,009 SNPs located in miRNA binding sites (Supplementary Table **S1**)  Supplementary Tables S1-13
Genes (26): ANKRD27, BET1, CEND1, CSF1R, DIRAS1, EPM2AIP1, FGFRL1, HLA-DQA1, MAVS, METTL21A, MTMR4, PARD6G, PARVG, PAX8, PPIP5K2, RETSAT, SGPP2, SSTR2, TCFL5, TDRKH, TMEM185B, TTC3, UQCC6, WDR43, YIPF5, ZDHHC24

Column: 41598_2018_33420_MOESM2_ESM.xls-Supplementary_Table_S5-Unnamed_3
Caption: (Fig. 1), our method identified 40,009 SNPs located in miRNA binding sites (Supplementary Table **S1**)  Supplementary Tables S1-13
Genes (164): ACTR1B, ADPGK, AFF1, AIMP2, ALPL, ANKRD12, ANKRD27, AP2B1, ATL3, ATP8B4, BET1, BMPR1B, C2CD2, CAND1, CBR4, CCDC171, CCDC68, CD300LG, CDON, CEND1, CEP57, CEP76, CEP85, CGGBP1, CNIH1, CNIH4, CNOT1, CSNK1D, CTNNB1, CTTNBP2NL, DCAF7, DCBLD2, DCP2, DDI2, DFFB, DIRAS1, DLST, DNAJB1, DSE, EFNA1, EIF4A1, ELMOD1, EMB, ENOX2, ENPEP, EZR, FAIM2, FAM241A, FAN1, FBXL20, FRS2, GABRA2, GBA1, GCFC2, GGACT, GRAMD4, GTPBP10, HAP1, HELB, HLA-DQA1, HMGN2, HOXA3, HOXB2, IL17RD, ITGA1, KCNAB3, KCNJ6, KCTD10, KDSR, KIF24, KNTC1, KRAS, LDB3, LIN52, LY6G5B, MACROH2A1, MAPK10, MAVS, MCFD2, MED28, METTL21A, MIER1, MLXIP, MRPL17, MRPS14, MSH3, MTMR7, MYO9A, NAA25, NCKAP1, NDNF, NDOR1, NECAP1, NICN1, NT5C2, NUP50, PARD6G, PARVG, PAX8, PCDH20, PCGF3, PDE12, PDK3, PHF20L1, PHOSPHO2-KLHL23, PIGZ, PLPBP, PPIP5K2, PPP1R11, PSMA4, PTCHD3, RAB24, RBAK, RETSAT, RHOF, RNF180, RNF19B, RPS6KB1, SCD5, SCIMP, SCYL3, SELENOI, SERPINH1, SGIP1, SGPP2, SH3BP1, SHISA4, SIVA1, SLC2A12, SLITRK4, SMIM12, SMYD4, ST8SIA4, STIMATE-MUSTN1, SYT6, TAF13, TCFL5, TDRKH, TLNRD1, TMBIM6, TMEM181, TMEM185B, TOR1B, TPRG1L, TPST2, TRIM66, TRIP10, TSPAN4, TTC3, UHMK1, UQCC6, USP38, USP49, UVRAG, VCP, VPS53, WWP2, YES1, YIPF5, ZDHHC24, ZDHHC7, ZMAT2, ZNF644, ZNF839

Column: 41598_2018_33420_MOESM2_ESM.xls-Supplementary_Table_S6-Unnamed_6
Caption: (Fig. 1), our method identified 40,009 SNPs located in miRNA binding sites (Supplementary Table **S1**)  Supplementary Tables S1-13
Genes (1135): A1BG, AADAT, AAGAB, ABCD3, ABCF1, ABHD12, ABLIM3, ABT1, ACAD8, ACP1, ACSF3, ACSS1, ACSS3, ADAM10, ADAM11, ADAMTS17, ADAMTSL4, ADHFE1, ADIPOQ, ADIPOR1, ADPRM, AFAP1L1, AFF3, AHI1, AIFM3, AIMP1, AKAP10, AKAP3, ALDH2, ALDH4A1, ALDH7A1, AMER3, AMT, AMY2B, AMZ2, ANKRD27, ANKRD33, ANKRD34B, ANKRD35, ANKRD45, ANO9, ANTXR2, ANXA11, AOC3, AP1G1, AP3B2, APCDD1L, APEH, ARF4, ARHGAP33, ARHGAP40, ARHGDIB, ARHGEF39, ARL13B, ARL4D, ARL6IP4, ARMC1, ARMCX5-GPRASP2, ASB13, ASIP, ASL, ATF7IP2, ATG13, ATIC, ATL3, ATP10A, ATP23, ATP5MC2, ATP6V0B, ATP6V1D, ATP7B, ATP9A, ATRNL1, ATXN7L3B, AUH, B3GNT4, B3GNT9, BAG6, BAMBI, BANF1, BBX, BCAS1, BDH2, BEX1, BEX2, BEX3, BEX4, BEX5, BLK, BLOC1S2, BOC, BRINP3, BROX, BTBD3, BTG2, BTN1A1, BTN2A1, BTN2A2, BTN3A1, BTN3A2, BTNL2, C14orf132, C15orf61, C17orf114, C18orf32, C1QTNF9, C1QTNF9B, C1orf174, C1orf50, C1orf54, C21orf91, C4A, C4B, C5orf63, C6orf120, C7orf25, CACHD1, CACNA1B, CADM2, CALB2, CALHM6, CALML4, CAMSAP2, CAPRIN2, CASP10, CASP3, CASP8, CBX1, CBX8, CCDC200, CCDC7, CCDC71, CCHCR1, CCM2, CCNL1, CCSER2, CD200R1, CD207, CD302, CD46, CD55, CD93, CDC37L1, CDC42, CDC42EP3, CDH15, CDH16, CDHR1, CDK2AP1, CDYL2, CEACAM21, CENPC, CENPE, CENPU, CEP170B, CEP250, CEP89, CERCAM, CES2, CES3, CGB8, CHCHD2, CHODL, CHST1, CHST4, CHST7, CHST9, CIAO2B, CIMAP1B, CISD2, CKAP2, CLDN10, CLEC12A, CLEC12B, CLEC18B, CLEC1B, CLEC2A, CLEC2D, CLEC3B, CLEC4F, CLEC6A, CLIC6, CLMN, CLN6, CLTB, CMTR2, CNTNAP1, COA8, COL27A1, COPZ2, COQ6, CORO7, COX16, COX4I2, COX6B1, COX7A1, CPEB2, CPNE1, CPNE3, CPT1B, CR1L, CRCP, CRKL, CROCC, CSGALNACT2, CSRP2, CST7, CSTL1, CT55, CTDP1, CTNNBIP1, CTSB, CTSS, CTSW, CTXND1, CUX2, CYLD, CYP1B1, CYP21A2, CYP2D6, CYP2D7, CYP4F11, CYP4F12, CYSTM1, DAGLA, DARS2, DBF4B, DCAF12L2, DCUN1D4, DDIAS, DDX54, DDX59, DECR2, DEFB1, DEFB124, DEPDC1B, DFFB, DHFR, DHODH, DHRS7B, DHX32, DHX40, DHX58, DIRAS2, DKK3, DLG1, DLL1, DNAAF19, DNAJB11, DNAJB4, DNAJC3, DPH2, DPH3, DPP6, DPY30, DPYD, DRD4, DTD1, DUSP29, DUSP4, DYNLL2, DYRK4, DZIP1, ECI1, ECI2, ECM1, EEF1AKMT3, EFL1, EIF2AK4, EIF2S1, ELOA, ELOVL7, ENC1, ENDOU, ENTPD5, ENTPD6, EPB41L1, ERCC6L2, ERCC8, ERI1, ERMARD, ETAA1, ETFBKMT, EVL, EXOC3L4, EXOSC7, EZH1, EZHIP, FAAP24, FABP2, FADS2, FAH, FAIM2, FAM120B, FAM151B, FAM167A, FAM171B, FAM20A, FASTKD4, FBN2, FCHO2, FDFT1, FDX1, FEM1B, FER1L6, FFAR3, FGD3, FHIP2A, FIGLA, FIGNL2, FLOT1, FLRT2, FLVCR1, FN1, FN3KRP, FOXD4L1, FOXO6, FRG1, FRK, FRMD8, FTCDNL1, FZD10, GABBR1, GABPA, GADD45G, GALC, GALNT4, GALNT9, GAS6, GCC1, GCNT4, GEMIN6, GFER, GFRA2, GIMAP8, GINS1, GLI3, GLRA1, GLRX2, GLRX5, GNAZ, GOLGA6B, GOLGA6L9, GOLGA7B, GORAB, GPCPD1, GPD2, GPHN, GPNMB, GPR107, GPR155, GPR180, GPR42, GPR65, GPR83, GPRASP1, GPRASP3, GPX1, GRAMD1A, GRHL3, GRID1, GRIN2A, GRIP1, GSDMA, GSDMB, GSTA3, GTF2H2C, GTF2H4, GULP1, GUSB, GYPB, GYPE, GYS1, H2BC12, H4C11, H6PD, HAS1, HAS2, HCST, HEATR5B, HEATR6, HERPUD2, HEXA, HEY1, HEY2, HIGD2A, HLA-A, HLA-B, HLA-C, HLA-DMA, HLA-DOB, HLA-DQA1, HLA-DQA2, HLA-DQB1, HLA-DQB2, HLA-DRB5, HLA-E, HLA-F, HLA-G, HM13, HMBOX1, HMCN1, HMG20A, HMGN4, HMOX2, HNRNPA1, HNRNPA1L2, HORMAD1, HOXC11, HOXD3, HOXD8, HPD, HPGDS, HPR, HPS6, HRAS, HS6ST1, HS6ST3, HSBP1L1, HSD17B8, HSPBAP1, HTT, HYI, ID4, IER3, IFI35, IFI44, IFIT1, IFIT5, IGFLR1, IGHMBP2, IGIP, IGSF3, IL17RA, IL7, IL9, INCENP, INKA1, IP6K2, IPO8, IQANK1, IQCH, ITGA3, ITGA4, ITGAV, IVNS1ABP, JKAMP, KATNAL1, KBTBD3, KCMF1, KCNA4, KCNJ16, KCNMB3, KCNN4, KCNS1, KCTD10, KCTD5, KCTD7, KDSR, KERA, KIAA1143, KIAA1191, KIF20B, KIF25, KIZ, KLC1, KLHDC10, KLHDC7B, KLHL2, KLHL20, KLHL31, KLHL7, KLK1, KLRG1, KRI1, KRT16, KRT7, LEKR1, LEMD3, LGALS9B, LHFPL2, LHX4, LIMS3, LIN37, LIN52, LIN7C, LINC02798, LINGO1, LLGL1, LOC102724159, LONP1, LONRF1, LONRF2, LONRF3, LRATD2, LRIT2, LRRC1, LRRC34, LRRC75A, LSM6, LTBP3, LY6G5B, LY6G5C, LY6G6C, LY75, LYLDT1, LYPD5, LYSMD1, LZTS1, MACROH2A2, MAD1L1, MALL, MAN1A2, MAN2A2, MAOA, MAP1B, MAP1LC3A, MAP2K5, MAPK15, MAPKAPK5, MARVELD3, MATN3, MCCC2, MCM8, MDFIC, MDM2, MED4, MED6, MEIOC, MEIS1, MERTK, METTL21A, MFAP3L, MFHAS1, MFSD11, MGAT1, MGAT5B, MGME1, MICA, MICAL2, MICB, MICOS13, MINDY2, MLIP, MLX, MMP21, MPIG6B, MRE11, MRGPRF, MRPL21, MRPL39, MRPL48, MRPS9, MSANTD4, MSH3, MST1, MST1R, MTFR1, MTHFSD, MTLN, MTMR6, MTSS1, MUC20, MUC21, MUC22, MUC4, MUCL3, MVB12B, MXRA7, MYB, MYC, MYH3, MYL5, MYRF, NACAD, NAE1, NAGA, NAIP, NAP1L1, NARS2, NBR1, NCAM1, NCKIPSD, NDFIP2, NDST1, NDUFA6, NECAP2, NEIL2, NEK3, NEK5, NEU4, NICN1, NINL, NKAP, NME1, NME2, NMRAL1, NMUR2, NOA1, NOC2L, NOD2, NOMO1, NOTCH4, NPIPA2, NPIPA3, NPIPA8, NPIPB2, NPNT, NQO2, NRM, NSUN2, NT5DC1, NT5E, NTAN1, NTPCR, NTSR2, NUDT12, NUP107, NUP42, NUP88, NUPR2, NUTM2B, NUTM2E, OAS1, OLIG1, OLIG2, OR2B8, ORMDL3, OSBPL8, OSER1, OSGIN2, P2RX2, P4HA3, PACC1, PACS2, PAM, PAM16, PANX1, PAQR5, PARD6G, PARM1, PARN, PARP14, PAX1, PCDH10, PCNX3, PDCD1, PDCD5, PDE6H, PDE7A, PDE9A, PDLIM3, PDP1, PEAK1, PEDS1, PEMT, PENK, PFAS, PFDN1, PFKL, PGM2, PGM2L1, PGM5, PGRMC2, PGS1, PHETA1, PHETA2, PHF10, PHKG1, PHLPP2, PHOSPHO1, PHRF1, PI4KA, PIAS1, PIERCE2, PIGP, PKDCC, PKIA, PLA2G10, PLAC9, PLD6, PLEK2, PLGLB2, PLPP6, PMFBP1, PNPO, POLA2, POLE, POLE4, POLG, POLR1H, POU5F1, PPFIA2, PPIC, PPIL3, PPIP5K2, PPME1, PPP1R11, PPP1R13B, PPP1R18, PPP1R1B, PPP2CA, PPP2R3C, PPP2R5A, PPP4R1, PPP6R3, PRCD, PRDM6, PRELID3A, PRELP, PRIMPOL, PROCA1, PROSER3, PRPF6, PRRC2A, PRSS12, PRSS16, PRSS51, PRSS55, PSMB9, PSMG3, PSORS1C1, PSORS1C2, PSTPIP1, PTCD2, PTDSS2, PTGR2, PTPN12, PTPRN2, PUS10, PYGB, QRICH1, QRSL1, RAB30, RAB34, RAB36, RAB40B, RAB6C, RABEP1, RABGAP1L, RABGEF1, RABL2A, RACK1, RALBP1, RALY, RAMAC, RAP1B, RAPGEF3, RASL11B, RBBP9, RBFA, RBL2, RBM26, RBM39, RBM6, RC3H1, RCBTB2, RCOR1, RCSD1, RDH10, RDX, REL, RFC4, RFWD3, RGS19, RHOF, RHOXF1, RIPK2, RMDN1, RMI1, RNASEH2C, RND2, RNF123, RNF2, RNF39, RNF4, RNF5, RNH1, RNPEP, RNPS1, ROPN1B, RPAIN, RPAP3, RPL34, RPL36, RPP21, RPP40, RPS14, RPS6KB1, RRAD, RRM1, RRM2, RRN3, RSL1D1, RSPH4A, RTKN2, RTL8A, RTL8B, RTL8C, RTN3, RTN4IP1, RUMY2, RUVBL2, RWDD3, S100P, SACK1D, SACK1H, SALL4, SAMD10, SANBR, SAXO2, SAXO4, SAXO6, SCAMP1, SCGB1A1, SCIN, SCMH1, SCO1, SCO2, SCRN2, SDCCAG8, SEC23B, SECTM1, SEMA5B, SEMA6C, SENP7, SERF1A, SERPINB6, SERPINC1, SERPIND1, SERPINF2, SERPINI1, SERTAD2, SFT2D1, SGCB, SH3TC2, SIGLEC14, SIK1, SIMC1, SKOR1, SKP1, SLC12A2, SLC12A8, SLC16A9, SLC1A4, SLC22A15, SLC22A31, SLC25A30, SLC25A43, SLC25A48, SLC25A5, SLC26A7, SLC27A4, SLC30A6, SLC35C1, SLC35E3, SLC35G5, SLC37A1, SLC39A11, SLC41A3, SLC44A2, SLC44A3, SLC49A4, SLC51A, SLC5A4, SLC66A3, SLC67A2, SLC71A2, SLC7A1, SLC7A9, SLC9A7, SLC9B2, SLC9C2, SLFNL1, SLMAP, SLX9, SMAD3, SMAD5, SMC2, SMDT1, SMG7, SMIM10, SMUG1, SNAP29, SNTG2, SNU13, SNX11, SNX19, SNX2, SNX24, SOX8, SPACA6, SPATA45, SPATA6L, SPECC1, SPIRE1, SPRR2B, SPTSSB, SRA1, SRD5A1, SRP14, SSR3, ST6GALNAC2, STAB2, STAP1, STEEP1, STX19, SUCLA2, SUGT1, SULT1C2, SUMF2, SUMO3, SVBP, SWAP70, SWT1, SYNJ2BP, TAFA1, TANK, TAOK3, TAP2, TATDN3, TBC1D8, TBCB, TBCD, TBCK, TBL3, TCAIM, TCEAL2, TCEAL8, TCEAL9, TCEANC, TCF19, TDRD12, TES, TESMIN, TFF1, TFF2, THAP5, THBD, THNSL1, TIGD3, TIMM13, TIMP2, TIPARP, TLCD2, TLR4, TMC1, TMC6, TMCO6, TMEM106A, TMEM106B, TMEM116, TMEM150C, TMEM171, TMEM175, TMEM179, TMEM18, TMEM220, TMEM223, TMEM252, TMEM260, TMEM60, TMEM64, TMEM80, TMEM91, TMPRSS9, TMX4, TNC, TNFRSF19, TNRC6A, TNS3, TOP1MT, TPCN2, TPRA1, TPST1, TRIM15, TRIM21, TRIM26, TRIM27, TRIM31, TRIM38, TRIM39-RPP21, TRIM9, TRPV2, TRUB2, TSEN2, TSPAN3, TSPAN32, TSPYL1, TSPYL4, TTC14, TTC27, TTC3, TTC32, TTC7B, TTC9, TTLL10, TTLL7, TTPAL, TUBB, TUBB2A, TUBB2B, TUBG2, TVP23C, TXNL4A, TXNL4B, TYMP, TYW1, TYW2, U2AF1L4, UBA6, UBAC2, UBE2E3, UBLCP1, UBXN2B, UBXN8, UGGT2, UGP2, UPK1A, UQCC4, UQCRFS1, URAD, URM1, UROS, USP22, USP38, USP46, UTP14C, UTP18, VAPB, VARS2, VASH1, VAT1, VDAC2, VKORC1L1, VPS36, VSTM2L, VSX1, VWA7, VWDE, VXN, WARS2, WBP2NL, WDR27, WDR35, WDR6, WHR1, WIF1, WNK4, WTAP, WWP1, XKR3, XRCC3, XXYLT1, YBX3, ZBTB14, ZBTB32, ZC2HC1A, ZCCHC14, ZFAND5, ZFAND6, ZFP14, ZFP28, ZFP30, ZFP57, ZFP62, ZFP82, ZFYVE21, ZFYVE27, ZFYVE28, ZKSCAN3, ZNF100, ZNF132, ZNF155, ZNF175, ZNF181, ZNF197, ZNF23, ZNF239, ZNF25, ZNF260, ZNF30, ZNF302, ZNF311, ZNF322, ZNF337, ZNF33B, ZNF365, ZNF382, ZNF391, ZNF404, ZNF429, ZNF43, ZNF431, ZNF470, ZNF471, ZNF492, ZNF493, ZNF501, ZNF502, ZNF527, ZNF528, ZNF529, ZNF534, ZNF561, ZNF565, ZNF566, ZNF568, ZNF585A, ZNF585B, ZNF607, ZNF626, ZNF660, ZNF667, ZNF708, ZNF71, ZNF713, ZNF726, ZNF730, ZNF737, ZNF738, ZNF775, ZNF792, ZNF793, ZNF837, ZNF875, ZNF880, ZNF883, ZNG1B, ZSCAN12, ZSCAN23, ZSCAN26, ZSCAN31, ZXDC, ZYG11B

Column: 41598_2018_33420_MOESM2_ESM.xls-Supplementary_Table_S9-Unnamed_1
Caption: (Fig. 1), our method identified 40,009 SNPs located in miRNA binding sites (Supplementary Table **S1**)  Supplementary Tables S1-13
Genes (12): CCDC171, CGGBP1, EFNA1, FAIM2, FBXL20, HOXB2, MLXIP, NICN1, NT5C2, RETSAT, TDRKH, ZMAT2

Column: 41598_2018_33420_MOESM2_ESM.xls-Supplementary_Table_S10-Unnamed_6
Caption: (Fig. 1), our method identified 40,009 SNPs located in miRNA binding sites (Supplementary Table **S1**)  Supplementary Tables S1-13
Genes (130): ABCF1, ADAM21, AFF3, AHI1, ALDH2, ANKRD27, ANKRD34B, ANO9, ARMC1, BLK, CALHM5, CCHCR1, CD46, CEACAM21, CEP89, COX16, CTPS1, CYP2D6, DEAF1, DHFR, DHX35, DIDO1, DKK3, DLX2, DRD4, ECI2, EIF2AK4, EPS8L2, ERI1, FAAP24, FAM167A, FDFT1, FDX1, FLOT1, FOXA2, FRK, GABBR1, GALC, GNAO1, GNGT2, GPR65, GREM1, GSDMA, GSDMB, HEY2, HLA-F, HLA-G, HRAS, IER3, IFT54, IQCH, IRF7, KHDRBS3, KIZ, LEKR1, LRRC15, MAP2K5, MFAP3L, MICA, MICAL2, MICB, MSH3, MUC21, MYC, NAGA, NEIL2, NMUR2, NPAP1, NT5DC1, NUDT19, ORMDL3, PEAK1, PGAP3, POLR1H, POTED, POU5F1, PPP1R1B, PSORS1C1, PSORS1C2, PTDSS2, PTPN12, PUS10, REL, RFC4, RNF39, RNH1, RPP21, RSL1D1, SACK1D, SCAPER, SCMH1, SERPINF2, SFTA2, SKOR1, SLC39A11, SLC41A3, SLC7A1, SLC7A9, SLFNL1, SMDT1, SRP14, STARD3, TMEM60, TMEM80, TRIM31, TRIM40, TSPAN3, TSPYL4, TTLL10, UBE2E3, UBLCP1, VARS2, WBP2NL, WDR81, WDR87, WIF1, ZFP30, ZFP57, ZFYVE28, ZNF100, ZNF181, ZNF493, ZNF568, ZNF585B, ZNF652, ZNF708, ZNF793, ZNF875, ZPBP2, ZSCAN23

Column: 41598_2018_33420_MOESM2_ESM.xls-Supplementary_Table_S11-Unnamed_6
Caption: (Fig. 1), our method identified 40,009 SNPs located in miRNA binding sites (Supplementary Table **S1**)  Supplementary Tables S1-13
Genes (6): BRCA1, CYP2D6, CYP4F2, DPYD, DRD2, HLA-B
